Gene lists read by software from the paper's tables and supplementary files (Rummagene). Names were converted to human gene symbols, whatever the organism studied; row order is not kept.

Genes (24): ABHD3 ARL6IP4 ATL2 BTN3A3 CCL4L1 CD226 CD81 CDK11A COPB2 CYP3A5 EVI2A FYB1 GGA3 HNRNPR LSM14B NCF1 PCMTD1 RABGAP1 RHOT2 SNF8 SPTLC1 TMBIM6 VDAC3 ZFYVE16
Column: 41467_2019_9689_MOESM8_ESM.xlsx-b_FST_Outliers-Unnamed_1
Caption: that were differentially spliced between populations in at least one condition (pop-DSG, Supplementary Data **4**)  Supplementary Data 4

Genes (18): ADAM28 ALDH3A2 ARHGEF1 CCAR2 DUSP18 EML3 ERICH1 GNA12 LITAF MAEA MGAT1 MROH1 MYO9B RASAL1 RUBCNL SEC61G SERPINA1 SPTLC1
Column: 41467_2019_9689_MOESM8_ESM.xlsx-c_iHS_outliers_AFB-Unnamed_1
Caption: that were differentially spliced between populations in at least one condition (pop-DSG, Supplementary Data **4**)  Supplementary Data 4

Genes (13): AP5Z1 ATP5PF CPEB2 CPNE1 DAP ERGIC3 GRK2 MICALL2 P2RX7 RAB35 RAB5C SDF4 TMBIM6
Column: 41467_2019_9689_MOESM8_ESM.xlsx-d_iHS_outliers_EUB-Unnamed_1
Caption: that were differentially spliced between populations in at least one condition (pop-DSG, Supplementary Data **4**)  Supplementary Data 4

Genes (7): DDX60L FCGR2A OAS1 RNH1 SUCLG1 TCF25 TLR1
Column: 41467_2019_9689_MOESM8_ESM.xlsx-e_Archaic_sQTLs-Unnamed_1
Caption: that were differentially spliced between populations in at least one condition (pop-DSG, Supplementary Data **4**)  Supplementary Data 4

Genes (932): ABCC1 ABCD4 ABHD12 ABHD3 ABI1 ABR ACADM ACADVL ACP2 ACP5 ACSL1 ACSL3 ACSL5 ACTN4 ADAM15 ADAM28 ADAM8 ADCY3 ADCY9 ADGRE1 ADGRE2 ADI1 ADPRH AGAP3 AGER AGPAT3 AGTRAP AIDA AKAP13 AKR1A1 AKT1 ALDH3A2 AMPD3 ANAPC13 ANKLE2 ANPEP ANXA2 ANXA4 AOAH AP1G2 AP3D1 AP3S2 AP5Z1 APLP2 APOBEC3F APOL1 APOL2 APOL3 ARAP1 ARFGAP3 ARHGAP17 ARHGAP25 ARHGAP26 ARHGAP30 ARHGAP9 ARHGEF1 ARHGEF11 ARHGEF40 ARID4B ARIH2 ARK2N ARL16 ARL6IP4 ARPC1B ARPC3 ASL ASPH ATG7 ATL2 ATP10A ATP10D ATP11A ATP13A1 ATP5MF ATP5MJ ATP5MK ATP5PF ATP6V0A1 ATP6V0B ATXN2L ATXN3 B3GNT5 BAALC BABAM1 BAG6 BAIAP2 BANF1 BANP BAX BCAP29 BCAT1 BCL2A1 BICD2 BID BIN3 BNIP2 BRD10 BRD9 BRWD1 BTN3A1 BTN3A2 BTN3A3 BZW1 C1orf174 C6orf62 CALCOCO2 CALU CANT1 CANX CAP1 CAPN15 CAPN2 CAPZB CARD8 CARS1 CASP1 CASP3 CASP5 CASP8 CAST CC2D1B CCAR2 CCDC159 CCDC32 CCDC50 CCDC57 CCDC82 CCDC88A CCDC9 CCL4L1 CCM2 CCNDBP1 CCNL1 CCRL2 CD101 CD151 CD164 CD22 CD226 CD36 CD37 CD44 CD46 CD74 CD81 CD82 CDC42SE1 CDK10 CDK11A CDK7 CDKN1A CDV3 CENPU CEP20 CERS5 CES1 CFL1 CGGBP1 CHMP1A CHMP4A CHPF2 CHURC1 CLCN7 CLEC12A CLEC2B CLEC2D CLEC4A CLEC7A CLIP4 CLK4 CLMN CLN3 CLN8 CMC2 CMKLR1 CMPK2 CNBP CNDP2 CNN2 CNOT2 CNOT4 CNTROB COMMD2 COP1 COPB2 COPS7B COX14 COX6C CPEB2 CPNE1 CPQ CPSF1 CPT1B CREM CSF3R CSNK1D CTBP2 CTNNB1 CTNNBL1 CTSB CTSC CTSH CUL4A CXXC5 CYB5D1 CYBC1 CYP3A5 CYRIB CYTH1 CYTH4 D2HGDH DAB2 DAGLB DAP DAP3 DAPK1 DARS1 DBI DCXR DDT DDX27 DDX39B DDX60L DELE1 DENND2D DENND3 DENND5A DGAT1 DGLUCY DHX38 DHX58 DIABLO DIDO1 DNAAF1 DNAJA4 DNAJB6 DNAJC21 DNPEP DOCK2 DOK3 DPH3 DPP7 DRAM2 DTX2 DUSP18 DUSP6 ECHDC1 EFCAB14 EI24 EIF2A EIF2AK2 EIF3M EIF4E EIF4E2 EIF4ENIF1 EIF5 ELOF1 ELOVL7 ELP2 EML3 ENDOV ENGASE ENTPD4 EOGT EPC2 EPSTI1 ERAP1 ERAP2 ERGIC1 ERGIC3 ERICH1 ESPL1 ETFA EVI2A EXOC3 EXOC7 EXOSC9 FAH FAM107B FAM177A1 FAM20C FASTK FBXO7 FCGR2A FCGRT FEZ1 FEZ2 FGD2 FGD3 FHIP2A FHOD1 FIBP FKRP FLAD1 FLNB FLOT1 FNIP2 FPR2 FYB1 FYN GAA GABARAPL1 GABPB1 GAPT GASK1B GATD3 GBP3 GCC2 GCH1 GCKR GCLC GEM GFM1 GGA3 GGT1 GLB1 GLRX GLTP GNA12 GNB1 GNG2 GNG5 GNL2 GOLPH3 GOLT1B GPATCH2L GRK2 GSAP GSDMD GSDME GSTM3 GSTO2 GTF2A1 GTF2A2 GUK1 HACD4 HADHB HAGH HAPLN3 HBP1 HDLBP HEG1 HELZ2 HERPUD2 HINFP HLA-A HLA-B HLA-C HLA-DMA HLA-DPB1 HLA-DQA1 HLA-DQB1 HLA-F HMGB1 HMGCR HMGN4 HNRNPH1 HNRNPK HNRNPR HPCAL1 HPS1 HSH2D HSPBAP1 ICOSLG IDO2 IFI16 IFI44 IFI44L IFIT3 IFITM2 IFNGR1 IFT122 IGFLR1 IL10RA IL1R1 IL1RN IL24 IL4R IL6ST IL7R IMP4 INF2 INPP1 INSIG1 INTS4 IP6K2 IQSEC1 IRF3 IRF5 IRF8 IRF9 ITGAE ITGAL ITGAX ITGB1BP1 ITGB2 ITIH4 ITPA JMJD8 JUP KANSL1 KANSL2 KBTBD2 KCTD20 KIAA0040 KIR2DL4 KLHL24 KLHL5 KMO KTN1 KYNU LACC1 LAIR1 LARP4 LCMT1 LDAF1 LENG8 LEPROTL1 LGALS8 LGALS9 LGMN LILRA1 LILRA2 LILRA6 LILRB1 LILRB2 LILRB3 LILRB4 LIMK2 LITAF LRRFIP2 LSM14B LSM7 LSS LST1 LTA LTAP1 LY6E LY6G6C MAEA MAN2C1 MANBA MAP1LC3A MAP2K3 MAP3K20 MAP4 MAPK7 MAPKAP1 MAX MBD1 MBTPS1 MCFD2 MCOLN2 MCRIP1 MCTP1 MDFIC MED15 MEFV MEI1 METTL22 MFSD12 MGAT1 MGRN1 MIA2 MICAL1 MICALL2 MICB MICU1 MIOS MLKL MLX MPHOSPH8 MRAS MRNIP MROH1 MRPL18 MRPL27 MRPL28 MRPL32 MRPL43 MRPL51 MRPS16 MS4A14 MS4A4A MS4A7 MSANTD3 MSC MTERF4 MTMR10 MTSS1 MUC1 MUS81 MVB12A MVP MX1 MX2 MYO15B MYO1G MYO5A MYO9B MYOF NAA60 NAAA NAB1 NABP1 NADK NADSYN1 NAPRT NARS1 NBPF8 NCF1 NCF4 NCOR2 NDUFB1 NDUFS5 NEDD4L NEU4 NEURL3 NFKB1 NFKBID NFYC NGDN NINJ1 NIPA1 NLRC4 NLRC5 NME1-NME2 NMI NMT2 NOD1 NOD2 NOL8 NOP53 NOTCH3 NPC1 NPEPL1 NPL NPLOC4 NQO1 NQO2 NR1H2 NR2C2 NR3C1 NRP1 NSFL1C NT5C2 NT5C3A NUB1 NUP50 NUP85 NUP88 OAS1 OAS3 OCIAD1 OLR1 OPA1 OPTN ORAI2 OS9 OSBPL1A OSGIN1 P2RX4 P2RX7 PAM PANK2 PAPSS1 PARK7 PARL PARP11 PARP12 PARP14 PARP15 PARP8 PARP9 PCGF3 PCID2 PCM1 PCMTD1 PCNX1 PCNX4 PCYT1A PDCD6 PDE4DIP PDLIM5 PDXDC1 PEX2 PFDN5 PFKL PFKP PGS1 PHACTR4 PHF11 PHF21A PHLDB1 PICALM PIK3R5 PILRB PISD PIWIL4 PLA2G4C PLD1 PLD3 PLEC PLEKHA2 PLEKHB2 PLEKHJ1 PLEKHM1 PLEKHM2 PLGRKT PLSCR1 PLXNB2 PLXND1 PMAIP1 PMF1 PMM2 PNKP PNPLA8 POLR1C POLR1H POLR2J3 POMZP3 PPA2 PPEF2 PPIG PPIL2 PPP1R12C PPP2R2A PPP2R3C PPP6R3 PRCC PRELID3B PRKAR1A PRKCD PRKD2 PRMT2 PSD4 PSEN1 PSMA6 PSMB9 PSMD1 PSMD13 PSMD6 PSME1 PSME3IP1 PTGR1 PTMA QTRT2 R3HCC1L RAB35 RAB5C RAB8B RABEP1 RABGAP1 RABGGTB RAF1 RAP1B RAPGEF1 RASAL1 RASSF4 RBIS RBM19 RBM23 RBM25 RBM6 RCN1 RELT RESF1 RGS1 RHBDF2 RHOC RHOT2 RICTOR RIN2 RIN3 RNF123 RNF13 RNF19A RNF34 RNF6 RNH1 RPL21 RPL31 RPLP0 RPS16 RPS2 RPS21 RPS24 RPS27L RPS9 RPSA RRP12 RSPRY1 RSRC2 RSRP1 RTRAF RUBCNL RUSC2 SAMD9L SAP30BP SAT2 SCAF11 SCAMP1 SCARF1 SCIN SCO2 SCUBE2 SDC2 SDF4 SDHA SDHAF2 SDR39U1 SEC14L1 SEC22C SEC61G SEPTIN9 SERPINA1 SERPINB1 SERPINB10 SGSH SGSM3 SGTB SH3BP2 SH3BP5 SH3TC1 SHISA5 SIDT2 SIGLEC10 SIGLEC9 SIRAL2 SIRPB1 SLC11A1 SLC11A2 SLC12A9 SLC16A6 SLC1A3 SLC25A13 SLC25A37 SLC25A44 SLC26A11 SLC2A6 SLC30A4-AS1 SLC30A5 SLC35F5 SLC35H1 SLC36A1 SLC39A1 SLC39A13 SLC43A3 SLC44A1 SLC66A2 SLC7A7 SLU7 SMARCC2 SMCO4 SNAP23 SNF8 SNIP1 SNRPB2 SNRPC SNX11 SNX14 SNX16 SNX19 SNX20 SP100 SP110 SP140 SPAG9 SPART SPATS2L SPG21 SPG7 SPNS1 SPP1 SPPL2A SPTLC1 SQOR SRA1 SRD5A1 SREBF2 SRP9 SSBP4 ST3GAL1 ST3GAL5 ST3GAL6 STAB1 STARD3NL STARD5 STAT4 STAT6 STAU1 STK24 STT3A STX16 STX2 STX4 STXBP2 STYXL1 SUCLG1 SUN2 SUPT5H SUPT6H SVBP SYNRG SYS1 TAF1C TAGLN TAP1 TBC1D1 TBC1D23 TBCD TBXAS1 TCF25 TCF7L2 TDG TENT2 TFEC TFIP11 TGIF1 TGOLN2 THBS1 THEMIS2 THUMPD3 TIMM10 TJAP1 TKFC TLE5 TLR1 TLR4 TM2D2 TM4SF19 TM9SF3 TMBIM1 TMBIM6 TMEM106A TMEM120A TMEM14C TMEM150B TMEM165 TMEM230 TMEM259 TMEM273 TMEM43 TMEM70 TNFAIP2 TNFAIP3 TNFRSF14 TNFRSF1A TNFSF13B TNK2 TOR1AIP1 TOR1B TOR2A TP53I13 TPM3 TPST1 TRAPPC10 TRAPPC4 TREML4 TREX1 TRIM13 TRIM14 TRIM16 TRIM22 TRIM26 TRIM4 TRIM5 TRMT1 TRPC4AP TRPM2 TTC32 TTC38 TTLL3 TUBB6 TXNRD1 U2AF1L4 U2SURP UBA52 UBC UBE2D3 UBE2E2 UBE2F UBE2G1 UBE2I UBE2J2 UBE3B UBN1 UBQLN1 UBR5 UBXN11 UGP2 UNC50 UPP1 UQCR11 USP22 USP36 USP8 VAPA VCF1 VDAC3 VDR VMO1 VNN2 VPS11 VPS28 VPS29 VPS37A WARS1 WDR91 WDSUB1 WSB1 XAF1 XBP1 YWHAB YWHAE YWHAH ZBP1 ZBTB1 ZC3HAV1 ZEB2 ZFYVE16 ZFYVE27 ZNF211 ZNF266 ZNF410 ZNF438 ZNF562 ZNF684 ZNF707 ZNG1A ZNG1B ZP3
Column: 41467_2019_9689_MOESM7_ESM.xlsx-a_sQTL-Unnamed_1; 41467_2019_9689_MOESM7_ESM.xlsx-c_sQTL-eQTL_overlap-Unnamed_1; 41467_2019_9689_MOESM7_ESM.xlsx-d_stimulation-sQTL-Unnamed_1
Caption: we mapped sQTLs, i.e., genetic variants associated with changes in AS. We tested the 16,17**3**  Supplementary Data 3

Genes (144): ABHD12 ACADM ACP2 ACSL5 ACTN4 ADAM15 ADCY3 AGER ANAPC13 AP3S2 ARK2N ARL6IP4 ARPC3 ASL ATP11A ATP5MK ATP6V0A1 ATXN2L BABAM1 BAG6 BCL2A1 BIN3 CALU CASP8 CCAR2 CCDC57 CD164 CD46 CENPU CEP20 CERS5 CES1 CHMP1A CLEC2D CREM CXXC5 CYBC1 CYP3A5 D2HGDH DAPK1 ECHDC1 EIF4E2 EIF4ENIF1 EIF5 ELOVL7 EML3 ERAP1 ERAP2 EVI2A FBXO7 FIBP FKRP GBP3 GCKR GTF2A1 HLA-DPB1 HLA-DQA1 HLA-F HMGCR HMGN4 HPS1 IFI16 IFI44L IL1RN IL7R ITGAL ITIH4 ITPA KANSL1 KLHL5 LACC1 LEPROTL1 LIMK2 LRRFIP2 LTA MAEA MAN2C1 MAP1LC3A MAP4 MAPKAP1 MEI1 MICAL1 MTERF4 MUC1 MVP NAAA NAB1 NADSYN1 NFKB1 NFYC NLRC4 NPC1 NT5C2 NUP88 OAS1 PARK7 PGS1 PHF11 PHF21A PHLDB1 PICALM PLEC PLEKHM1 PSMD13 QTRT2 RAB5C RABEP1 RBIS RBM23 RBM6 RHOC RICTOR RNH1 RSRP1 SCAF11 SIDT2 SLC25A44 SLC39A13 SNAP23 SNF8 SNRPC SP140 SPG7 SPP1 SPPL2A SRD5A1 STAB1 STAT6 STK24 STT3A STX4 SYS1 TAGLN TBC1D23 TLR1 TMBIM1 TMEM150B TNFRSF14 TNFRSF1A TNK2 TRIM26 UGP2 WARS1 ZEB2
Column: 41467_2019_9689_MOESM7_ESM.xlsx-e_sQTL-GWAS_overlap-Unnamed_1
Caption: we mapped sQTLs, i.e., genetic variants associated with changes in AS. We tested the 16,17**3**  Supplementary Data 3

Genes (27): ADAP2 ANKRD13A ATPAF2 BCAP29 CDV3 CIAPIN1 CKAP2L CSF3 CTSK DISC1 ERRFI1 ESRRA LILRB4 LY6G5C MIGA1 NUB1 OTUB1 PPP1R12C SERPINE2 SIGLEC15 SMARCAD1 SMOX TMED4 TRABD USP48 XRCC4 ZC2HC1A
Column: 41467_2019_9689_MOESM5_ESM.xlsx-c_Human-specific_splice_sites-Unnamed_6; 41467_2019_9689_MOESM5_ESM.xlsx-c_Human-specific_splice_sites-Unnamed_7
Caption: statistical framework42. We observed a bimodal distribution of Gerp Rejected Substitutions (RS) scores (Fig. **1**)  Supplementary Data 1

Paper: PMC6459842
